Source: Rummagene, which extracts columns of genes from supplementary tables. Genes are given as human symbols even where the study used another organism, and not in the table's order.

Genes (6): SLC4A1, SLC4A10, SLC4A3, SLC4A4, SLC4A5, SLC4A9
Column: fphys-06-00355.nxml--Unnamed_0
Caption: represents a major group of bicarbonate transporters. In mammals, the SLC4 family consists of **1**  Identities of TMD among SLC4 family HCO3- transportersAE1AE2AE3AE4NBCe1NBCe2NBCn1NBCn2

Paper: PMC4664831
